Paper: PMC4053754
Source: Rummagene, which extracts columns of genes from supplementary tables. Genes are given as human symbols even where the study used another organism, and not in the table's order.

Column: gb-2013-14-7-r70-S2.XLSX-stab15-Gene_id; gb-2013-14-7-r70-S2.XLSX-stab15-HGNC_symbol
Caption: approximately 85% of the studied genes (83.70% to 89.95%, SD = 1.84, Additional File **2**)  Additional file 2Supplementary Tables  Click here for file
Genes (22): NAXD TTL CENPV RBM15 SUPV3L1 SPOUT1 ALDH9A1 DPM2 SPTLC1 VPS51 SEC16A OSBPL2 SH3GLB1 TPD52L2 ARL15 RNF40 SLC39A9 GOLGA1 SLC25A51 MDN1 EIF1 PARK7
